Source: Rummagene, which extracts columns of genes from supplementary tables. Genes are given as human symbols even where the study used another organism, and not in the table's order.

Genes (931): ABAT, ABCA1, ABCB1, ABCB7, ABCB9, ABCC2, ABCC8, ABCC9, ABCG5, ABCG8, ABHD8, ABL1, ACE, ACHE, ADA, ADAMTS10, ADAMTS17, ADD1, ADORA1, ADORA2B, ADRA1D, ADRA2B, ADRA2C, ADRB1, ADRB2, ADRB3, AGK, AGL, AGRP, AGT, AGTR1, AK1, AKR1B1, AKT1, AKT2, ALAS2, ALDH5A1, ALK, ALOX5, ALPL, AMN, ANGPTL3, ANK1, ANKH, ANKRD11, ANO5, APOA2, APOA5, APOB, APOE, APOH, APP, APPL1, AR, ARL6, ATF7IP, ATM, ATP1A1, ATP1A2, ATP1A3, ATP1B1, ATP1B2, ATP2C1, ATP4A, ATP6V0A2, AURKA, AVPR1A, AVPR2, B3GALT6, B4GALT7, BARD1, BBS10, BBS12, BBS2, BBS4, BBS5, BBS7, BBS9, BCAR1, BCHE, BCL2, BCR, BDKRB2, BFSP1, BFSP2, BLK, BLM, BMP1, BMP2, BMP5, BMP6, BRAF, BRCA1, BRCA2, BRIP1, BTK, C2CD4B, C5, CA2, CA4, CACNA1A, CACNA1B, CACNA1C, CACNA1D, CACNA1E, CACNA1F, CACNA1G, CACNA1H, CACNA1I, CACNA1S, CACNA2D1, CACNA2D2, CACNA2D3, CACNB1, CACNB2, CACNB3, CACNB4, CACNG1, CACNG5, CALCB, CALCR, CALCRL, CAMK1D, CANT1, CAPN10, CARTPT, CASP8, CASR, CCND1, CCND2, CCNE1, CCR5, CD19, CD2, CD3E, CD40, CD80, CD86, CDAN1, CDH1, CDK1, CDK4, CDK6, CEL, CELA2A, CFTR, CHEK1, CHEK2, CHMP4B, CHRM1, CHRM3, CHRNA1, CHRNA2, CHRNA4, CHRNB1, CHRNB2, CHRND, CHRNE, CHRNG, CHST3, CISD2, CLCN5, CLCN7, COL11A1, COL11A2, COL18A1, COL1A1, COL1A2, COL2A1, COL3A1, COL4A1, COL4A2, COL4A3, COL4A4, COL4A5, COL5A1, COL6A2, COL6A3, COL6A5, COLGALT2, COMT, COXFA4, CP, CPS1, CPT1A, CPT1B, CPT2, CRBN, CREB3L1, CREBBP, CRTAP, CRYAA, CRYAB, CRYBA1, CRYBA2, CRYBA4, CRYBB1, CRYBB2, CRYBB3, CRYGB, CRYGC, CRYGD, CRYGS, CSF1R, CSF2RA, CSF3R, CSK, CTLA4, CTSK, CUBN, CUL4A, CUL4B, CUX1, CYP11A1, CYP11B1, CYP17A1, CYP19A1, CYP24A1, CYP3A5, DBH, DDB1, DDC, DDR2, DGKB, DHCR7, DHFR, DIO1, DMD, DMP1, DNMBP, DNMT1, DNMT3A, DPP4, DPYD, DRD1, DRD2, DRD3, DRD4, DRD5, DVL1, DVL3, DYRK1B, ECE1, EDNRA, EDNRB, EGFR, EGLN1, EHBP1, EIF2AK3, ELAC2, ELANE, ENPP1, EP300, EPAS1, EPB42, EPHA2, EPHB2, EPHB6, EPHX2, EPO, EPOR, ERBB2, ERBB3, ERBB4, ERCC4, ESR1, ESR2, ETFDH, EZH2, F10, F11, F12, F2, F5, F8, F9, FAAH, FANCA, FANCB, FANCC, FANCD2, FANCE, FANCF, FANCG, FANCI, FANCL, FBN1, FCER2, FDPS, FGA, FGB, FGF10, FGF23, FGFR1, FGFR2, FGFR3, FGFR4, FGG, FKBP10, FKBP5, FLNB, FLT1, FLT3, FLT4, FOXE3, FOXP3, FSHR, FYCO1, G6PC2, G6PD, GAA, GABBR1, GABBR2, GABRA1, GABRA2, GABRA3, GABRA4, GABRA5, GABRA6, GABRB1, GABRB2, GABRB3, GABRD, GABRE, GABRG1, GABRG2, GABRG3, GABRP, GABRQ, GALNT3, GATA4, GATA5, GATA6, GBE1, GCGR, GCK, GCKR, GCNT2, GDF5, GGPS1, GH1, GHR, GHRL, GIPR, GJA3, GJA5, GJA8, GLA, GLIS3, GLP1R, GLRA1, GLRX5, GLUD1, GNA11, GNAS, GNB3, GNRHR, GORAB, GPD2, GPI, GRIA1, GRIA2, GRIA3, GRIA4, GRIK1, GRIK2, GRIK3, GRIK4, GRIK5, GRIN1, GRIN2A, GRIN2B, GRIN2C, GRIN2D, GRIN3A, GRIN3B, GUCY1A1, GUCY1A2, GUCY1B1, GUCY2C, GYG1, HADH, HBA1, HBA2, HBB, HCAR2, HCAR3, HCN3, HCN4, HCRTR2, HDAC4, HDAC5, HDAC9, HEATR3, HMGA1, HMGCR, HMMR, HNF1A, HNF1B, HNF4A, HOXB13, HP, HPD, HRH4, HSD11B2, HSF4, HSPA9, HTR1A, HTR1B, HTR1D, HTR2A, HTR2C, HTR3A, HTR7, IDH1, IDH2, IDO1, IDUA, IFIH1, IFITM5, IFNAR1, IFNG, IFNGR1, IFNGR2, IGBP1, IGF1, IGF1R, IGF2, IGF2BP2, IGFBP5, IL11RA, IL12B, IL17RA, IL1B, IL1R1, IL2RA, IL2RB, IL4R, IL5RA, IL6, IL6R, IL6ST, IMPA1, IMPDH1, INS, INSR, IRS1, IRS2, ITGA2B, ITGA4, ITGAL, ITGB3, ITIH4, ITK, ITPR3, JAK1, JAK2, JAK3, KCNA1, KCNA2, KCNA5, KCNA6, KCNA7, KCNB1, KCNB2, KCNC1, KCNC3, KCND1, KCND2, KCND3, KCNE1, KCNE2, KCNG4, KCNH2, KCNJ1, KCNJ11, KCNJ2, KCNJ3, KCNJ5, KCNK2, KCNK3, KCNMA1, KCNQ1, KCNQ2, KCNQ3, KCNQ5, KCNS3, KDM5C, KDM6A, KDR, KIT, KLF1, KLF11, KLF5, KLF6, KLHL42, KLKB1, KLLN, KMT2D, KRAS, LAMA1, LAMA4, LAS1L, LDLR, LDLRAP1, LEMD2, LEPR, LGR4, LHCGR, LIM2, LIPA, LIPC, LIPI, LMNA, LMX1B, LPL, LRP4, LRP5, LSS, LTBP2, LTBP3, LZTR1, MAD1L1, MAD2L2, MAF, MAFB, MAOA, MAOB, MAP2K1, MAP2K2, MAP3K1, MAPK8IP1, MAPT, MC1R, MC2R, MC4R, MET, MIMS1, MIP, MKKS, MKS1, MLXIPL, MME, MMP1, MMP13, MMP2, MMP7, MMP8, MMP9, MNX1, MPL, MPLKIP, MS4A1, MSMB, MSR1, MT-ND1, MT-ND2, MT-ND3, MT-ND4, MT-ND4L, MT-ND5, MT-ND6, MTNR1A, MTNR1B, MTOR, MTR, MTTP, MXI1, MYC, MYH3, MYL4, MYT1L, NBN, NDUFA1, NDUFA10, NDUFA11, NDUFA12, NDUFA13, NDUFA2, NDUFA5, NDUFA6, NDUFA8, NDUFA9, NDUFAF1, NDUFAF2, NDUFAF3, NDUFAF4, NDUFB1, NDUFB10, NDUFB11, NDUFB3, NDUFB4, NDUFB7, NDUFB8, NDUFC2, NDUFS1, NDUFS2, NDUFS3, NDUFS4, NDUFS5, NDUFS6, NDUFS7, NDUFS8, NDUFV1, NDUFV2, NEUROD1, NEUROG3, NF1, NHS, NKX2-5, NKX2-6, NNMT, NOS2, NOS3, NOTCH2, NPC1L1, NPM1, NPPA, NPR1, NPR2, NPY, NR0B2, NR1H4, NR3C1, NR3C2, NRAS, NT5C3A, NTRK1, NUP155, OPRM1, OXTR, P2RY12, P3H1, P4HB, PAH, PALB2, PAM, PANK4, PAPSS2, PARP1, PARP2, PAX4, PCNT, PCSK9, PDE10A, PDE1A, PDE2A, PDE3A, PDE3B, PDE4A, PDE4B, PDE4D, PDE5A, PDE8A, PDGFRA, PDGFRB, PDX1, PFKM, PGF, PGR, PHB1, PHEX, PHIP, PHKA1, PHKA2, PHKB, PHKG2, PIK3CA, PIK3CD, PIK3CG, PIK3R1, PIK3R2, PIK3R3, PITX2, PITX3, PKLR, PLA2G2A, PLAGL1, PLG, PLIN1, PLK4, PLOD2, PLS3, PNLIP, PNMT, PNP, POC5, POLA1, POLD1, POLD2, POLD3, POLE, POLE2, POMC, PPARA, PPARG, PPIB, PPM1D, PPP1R17, PPP1R3A, PPP3CA, PQBP1, PRIM1, PRKAB1, PRKAG2, PRKCA, PRKCB, PRKCD, PRKCE, PRKCQ, PRLR, PSMB8, PSMB9, PTEN, PTGIS, PTGS2, PTH1R, PTH2R, PTHLH, PTPN1, PTPN11, PTPN22, PYCR1, PYGL, PYGM, QPRT, RAD51, RAD51C, RAD51D, RAD54L, RAF1, RAI1, RARA, RB1CC1, RECQL4, REN, RET, RETN, RGS5, RHAG, RIN3, RIT1, RNASEL, RNF168, ROR2, ROS1, RPL11, RPL15, RPL26, RPL35A, RPL5, RPS10, RPS14, RPS17, RPS19, RPS24, RPS26, RPS29, RPS7, RREB1, RRM1, RRM2B, RSPH4A, RUNX2, RXFP2, RXRA, RXRB, RXRG, RYR1, RYR2, S1PR3, SCN10A, SCN11A, SCN1A, SCN1B, SCN2A, SCN2B, SCN3A, SCN3B, SCN4A, SCN4B, SCN5A, SCN7A, SCN8A, SCN9A, SCNN1A, SCNN1B, SCNN1G, SDC3, SEC23B, SEC24D, SEM1, SERPINA6, SERPINC1, SERPINF1, SERPINH1, SETBP1, SH2B1, SH2B3, SHOX, SIGMAR1, SIM1, SIPA1L3, SLC11A2, SLC12A1, SLC12A2, SLC12A3, SLC16A1, SLC16A11, SLC16A12, SLC18A2, SLC22A11, SLC22A12, SLC25A38, SLC2A2, SLC30A8, SLC34A3, SLC37A4, SLC4A1, SLC5A1, SLC5A2, SLC67A1, SLC6A1, SLC6A2, SLC6A3, SLC6A4, SLC8A1, SLX4, SMARCAL1, SMN1, SMN2, SMO, SMS, SNAP25, SOAT1, SOS1, SOS2, SOST, SOX9, SP7, SPART, SPTA1, SPTB, SRC, SRD5A2, SRD5A3, STAC3, STAP1, STARD10, STEAP3, SUMO4, SV2A, SYK, TAAR1, TBX3, TCF7L2, TDRD7, TERT, TET2, TFRC, TGFB1, TGFBR2, THRA, THRB, TLR9, TM6SF2, TMEM38B, TNF, TNFRSF11A, TNFRSF11B, TNFRSF17, TNFSF11, TNFSF13B, TNNI3, TNNT2, TOP1MT, TOP2A, TOP2B, TP53, TPH2, TPI1, TPK1, TPO, TRHR, TRNT1, TRPM6, TRPM8, TRPS1, TRPV1, TSHR, TTC8, TTN, TTR, TUBA1A, TUBB, TUBB1, TUBB2A, TUBB3, TUBB4A, TUBB4B, TUBGCP6, TYK2, TYR, UBE2T, UCP3, UGT1A1, UGT1A8, UNC45B, USB1, VAMP2, VDR, VEGFA, VHL, VIM, VKORC1, VPS13B, WFS1, WNT1, WNT16, WNT5A, WSCD2, XDH, XRCC2, XRCC3, XYLT1, XYLT2, ZFHX3, ZFP36L1, ZFP57, ZMIZ1, ZMPSTE24
Column: mmc2.xlsx-ST1-Table_S1_Merged_positive_control_gene_list_ExEAS_EI_and_GPS

Genes (921): ABAT, ABCA1, ABCB1, ABCB7, ABCB9, ABCC2, ABCC8, ABCC9, ABCG5, ABCG8, ABHD8, ABL1, ACE, ACHE, ADA, ADAMTS10, ADAMTS17, ADD1, ADORA1, ADORA2B, ADRA1D, ADRA2B, ADRA2C, ADRB1, ADRB2, ADRB3, AGK, AGL, AGRP, AGT, AGTR1, AK1, AKR1B1, AKT1, AKT2, ALAS2, ALDH5A1, ALK, ALOX5, ALPL, AMN, ANGPTL3, ANK1, ANKH, ANKRD11, ANO5, APOA2, APOA5, APOB, APOE, APOH, APP, APPL1, AR, ARL6, ATF7IP, ATM, ATP1A1, ATP1A2, ATP1A3, ATP1B1, ATP1B2, ATP2C1, ATP4A, ATP6V0A2, AURKA, AVPR1A, AVPR2, B3GALT6, B4GALT7, BARD1, BBS10, BBS12, BBS2, BBS4, BBS5, BBS7, BBS9, BCAR1, BCHE, BCL2, BCR, BDKRB2, BFSP1, BFSP2, BLK, BLM, BMP1, BMP2, BMP5, BMP6, BRAF, BRCA1, BRCA2, BRIP1, BTK, C2CD4B, C5, CA2, CA4, CACNA1A, CACNA1B, CACNA1C, CACNA1D, CACNA1E, CACNA1F, CACNA1G, CACNA1H, CACNA1I, CACNA1S, CACNA2D1, CACNA2D2, CACNA2D3, CACNB1, CACNB2, CACNB3, CACNB4, CACNG1, CACNG5, CALCB, CALCR, CALCRL, CAMK1D, CANT1, CAPN10, CARTPT, CASP8, CASR, CCND1, CCND2, CCNE1, CCR5, CD19, CD2, CD3E, CD40, CD80, CD86, CDAN1, CDH1, CDK1, CDK4, CDK6, CEL, CELA2A, CFTR, CHEK1, CHEK2, CHMP4B, CHRM1, CHRM3, CHRNA1, CHRNA2, CHRNA4, CHRNB1, CHRNB2, CHRND, CHRNE, CHRNG, CHST3, CISD2, CLCN5, CLCN7, COL11A1, COL11A2, COL18A1, COL1A1, COL1A2, COL2A1, COL3A1, COL4A1, COL4A2, COL4A3, COL4A4, COL4A5, COL5A1, COL6A2, COL6A3, COL6A5, COLGALT2, COMT, COXFA4, CP, CPS1, CPT1A, CPT1B, CPT2, CRBN, CREB3L1, CREBBP, CRTAP, CRYAA, CRYAB, CRYBA1, CRYBA2, CRYBA4, CRYBB1, CRYBB2, CRYBB3, CRYGB, CRYGC, CRYGD, CRYGS, CSF1R, CSF2RA, CSF3R, CSK, CTLA4, CTSK, CUBN, CUL4A, CUL4B, CUX1, CYP11A1, CYP11B1, CYP17A1, CYP19A1, CYP24A1, CYP3A5, DBH, DDB1, DDC, DDR2, DGKB, DHCR7, DHFR, DIO1, DMD, DMP1, DNMBP, DNMT1, DNMT3A, DPP4, DPYD, DRD1, DRD2, DRD3, DRD4, DRD5, DVL1, DVL3, DYRK1B, ECE1, EDNRA, EDNRB, EGFR, EGLN1, EHBP1, EIF2AK3, ELAC2, ELANE, ENPP1, EP300, EPAS1, EPB42, EPHA2, EPHB2, EPHB6, EPHX2, EPO, EPOR, ERBB2, ERBB3, ERBB4, ERCC4, ESR1, ESR2, ETFDH, EZH2, F10, F11, F12, F2, F5, F8, F9, FAAH, FANCA, FANCB, FANCC, FANCD2, FANCE, FANCF, FANCG, FANCI, FANCL, FBN1, FCER2, FDPS, FGA, FGB, FGF10, FGF23, FGFR1, FGFR2, FGFR3, FGFR4, FGG, FKBP10, FKBP5, FLNB, FLT1, FLT3, FLT4, FOXE3, FOXP3, FSHR, FYCO1, G6PC2, G6PD, GAA, GABBR1, GABBR2, GABRA1, GABRA2, GABRA3, GABRA4, GABRA5, GABRA6, GABRB1, GABRB2, GABRB3, GABRD, GABRE, GABRG1, GABRG2, GABRG3, GABRP, GABRQ, GALNT3, GATA4, GATA5, GATA6, GBE1, GCGR, GCK, GCKR, GCNT2, GDF5, GGPS1, GH1, GHR, GHRL, GIPR, GJA3, GJA5, GJA8, GLA, GLIS3, GLP1R, GLRA1, GLRX5, GLUD1, GNA11, GNAS, GNB3, GNRHR, GORAB, GPD2, GPI, GRIA1, GRIA2, GRIA3, GRIA4, GRIK1, GRIK2, GRIK3, GRIK4, GRIK5, GRIN1, GRIN2A, GRIN2B, GRIN2C, GRIN2D, GRIN3A, GRIN3B, GUCY1A1, GUCY1A2, GUCY1B1, GUCY2C, GYG1, HADH, HBA1, HBA2, HBB, HCAR2, HCAR3, HCN3, HCN4, HCRTR2, HDAC4, HDAC5, HDAC9, HEATR3, HMGA1, HMGCR, HMMR, HNF1A, HNF1B, HNF4A, HOXB13, HP, HPD, HRH4, HSD11B2, HSF4, HSPA9, HTR1A, HTR1B, HTR1D, HTR2A, HTR2C, HTR3A, HTR7, IDH1, IDH2, IDO1, IDUA, IFIH1, IFITM5, IFNAR1, IFNG, IFNGR1, IGBP1, IGF1, IGF1R, IGF2, IGF2BP2, IGFBP5, IL11RA, IL12B, IL17RA, IL1B, IL1R1, IL2RA, IL2RB, IL4R, IL5RA, IL6, IL6R, IL6ST, IMPA1, IMPDH1, INS, INSR, IRS1, IRS2, ITGA2B, ITGA4, ITGAL, ITGB3, ITIH4, ITK, ITPR3, JAK1, JAK2, JAK3, KCNA1, KCNA2, KCNA5, KCNA6, KCNA7, KCNB1, KCNB2, KCNC1, KCNC3, KCND1, KCND2, KCND3, KCNE1, KCNE2, KCNG4, KCNH2, KCNJ1, KCNJ11, KCNJ2, KCNJ3, KCNJ5, KCNK2, KCNK3, KCNMA1, KCNQ1, KCNQ2, KCNQ3, KCNQ5, KCNS3, KDM5C, KDM6A, KDR, KIT, KLF1, KLF11, KLF5, KLF6, KLHL42, KLKB1, KLLN, KMT2D, KRAS, LAMA1, LAMA4, LAS1L, LDLR, LDLRAP1, LEMD2, LEPR, LGR4, LHCGR, LIM2, LIPA, LIPC, LIPI, LMNA, LMX1B, LPL, LRP4, LRP5, LSS, LTBP2, LTBP3, LZTR1, MAD1L1, MAD2L2, MAF, MAFB, MAOA, MAOB, MAP2K1, MAP2K2, MAP3K1, MAPK8IP1, MAPT, MC1R, MC2R, MC4R, MET, MIMS1, MIP, MKKS, MKS1, MLXIPL, MME, MMP1, MMP13, MMP2, MMP7, MMP8, MMP9, MNX1, MPL, MPLKIP, MS4A1, MSMB, MSR1, MTNR1A, MTNR1B, MTOR, MTR, MTTP, MXI1, MYC, MYH3, MYL4, MYT1L, NBN, NDUFA1, NDUFA10, NDUFA11, NDUFA12, NDUFA13, NDUFA2, NDUFA5, NDUFA6, NDUFA8, NDUFA9, NDUFAF1, NDUFAF2, NDUFAF3, NDUFAF4, NDUFB1, NDUFB10, NDUFB11, NDUFB3, NDUFB4, NDUFB7, NDUFB8, NDUFC2, NDUFS1, NDUFS2, NDUFS3, NDUFS4, NDUFS5, NDUFS6, NDUFS7, NDUFS8, NDUFV1, NDUFV2, NEUROD1, NEUROG3, NF1, NHS, NKX2-5, NKX2-6, NNMT, NOS2, NOS3, NOTCH2, NPC1L1, NPM1, NPPA, NPR1, NPR2, NPY, NR0B2, NR1H4, NR3C1, NR3C2, NRAS, NT5C3A, NTRK1, NUP155, OPRM1, OXTR, P2RY12, P3H1, P4HB, PAH, PALB2, PAM, PANK4, PAPSS2, PARP1, PARP2, PAX4, PCNT, PCSK9, PDE10A, PDE1A, PDE2A, PDE3A, PDE3B, PDE4A, PDE4B, PDE4D, PDE5A, PDE8A, PDGFRA, PDGFRB, PDX1, PFKM, PGF, PGR, PHB1, PHEX, PHIP, PHKA1, PHKA2, PHKB, PHKG2, PIK3CA, PIK3CD, PIK3CG, PIK3R1, PIK3R2, PIK3R3, PITX2, PITX3, PKLR, PLA2G2A, PLAGL1, PLG, PLIN1, PLK4, PLOD2, PLS3, PNLIP, PNMT, PNP, POC5, POLA1, POLD1, POLD2, POLD3, POLE, POLE2, POMC, PPARA, PPARG, PPIB, PPM1D, PPP1R17, PPP1R3A, PPP3CA, PQBP1, PRIM1, PRKAB1, PRKAG2, PRKCA, PRKCB, PRKCD, PRKCE, PRKCQ, PRLR, PSMB8, PTEN, PTGIS, PTGS2, PTH1R, PTH2R, PTHLH, PTPN1, PTPN11, PTPN22, PYCR1, PYGL, PYGM, QPRT, RAD51, RAD51C, RAD51D, RAD54L, RAF1, RAI1, RARA, RB1CC1, RECQL4, REN, RET, RETN, RGS5, RHAG, RIN3, RIT1, RNASEL, RNF168, ROR2, ROS1, RPL11, RPL15, RPL26, RPL35A, RPL5, RPS10, RPS14, RPS17, RPS19, RPS24, RPS26, RPS29, RPS7, RREB1, RRM1, RRM2B, RSPH4A, RUNX2, RXFP2, RXRA, RXRG, RYR1, RYR2, S1PR3, SCN10A, SCN11A, SCN1A, SCN1B, SCN2A, SCN2B, SCN3A, SCN3B, SCN4A, SCN4B, SCN5A, SCN7A, SCN8A, SCN9A, SCNN1A, SCNN1B, SCNN1G, SDC3, SEC23B, SEC24D, SEM1, SERPINA6, SERPINC1, SERPINF1, SERPINH1, SETBP1, SH2B1, SH2B3, SHOX, SIGMAR1, SIM1, SIPA1L3, SLC11A2, SLC12A1, SLC12A2, SLC12A3, SLC16A1, SLC16A11, SLC16A12, SLC18A2, SLC22A11, SLC22A12, SLC25A38, SLC2A2, SLC30A8, SLC34A3, SLC37A4, SLC4A1, SLC5A1, SLC5A2, SLC67A1, SLC6A1, SLC6A2, SLC6A3, SLC6A4, SLC8A1, SLX4, SMARCAL1, SMN1, SMN2, SMO, SMS, SNAP25, SOAT1, SOS1, SOS2, SOST, SOX9, SP7, SPART, SPTA1, SPTB, SRC, SRD5A2, SRD5A3, STAC3, STAP1, STARD10, STEAP3, SUMO4, SV2A, SYK, TAAR1, TBX3, TCF7L2, TDRD7, TERT, TET2, TFRC, TGFB1, TGFBR2, THRA, THRB, TLR9, TM6SF2, TMEM38B, TNF, TNFRSF11A, TNFRSF11B, TNFRSF17, TNFSF11, TNFSF13B, TNNI3, TNNT2, TOP1MT, TOP2A, TOP2B, TP53, TPH2, TPI1, TPK1, TPO, TRHR, TRNT1, TRPM6, TRPM8, TRPS1, TRPV1, TSHR, TTC8, TTN, TTR, TUBA1A, TUBB, TUBB1, TUBB2A, TUBB3, TUBB4A, TUBB4B, TUBGCP6, TYK2, TYR, UBE2T, UCP3, UGT1A1, UGT1A8, UNC45B, USB1, VAMP2, VDR, VEGFA, VHL, VIM, VKORC1, VPS13B, WFS1, WNT1, WNT16, WNT5A, WSCD2, XDH, XRCC2, XRCC3, XYLT1, XYLT2, ZFHX3, ZFP36L1, ZFP57, ZMIZ1, ZMPSTE24
Column: mmc2.xlsx-ST1-Unnamed_1

Paper: PMC11850190
